Paper: PMC6533652
Source: Rummagene, which extracts columns of genes from supplementary tables. Genes are given as human symbols even where the study used another organism, and not in the table's order.

Column: 13023_2019_1070_MOESM1_ESM.docx-0-Gene
Caption: into the genetic variations, we performed targeted sequencing for 43 gene panel (Additional file **1**)  Figure S1. Significant variants diagrams for UGT1A1 gene. Figure S2. Results of NaCl induced OFT. Table S1. Multi-gene panel for targeted sequencing. Table S2. List of protein simulation templates. Table S3. List of significant variants detected in RBC membrane protein-encoding genes. Table S4. Primer sets for all significant variants in RBC membrane protein-encoding genes. Table S5. List of significant variants detected in RBC enzyme-encoding genes among patients with HS. Table S6. List of UGT1A1 gene variants in patients with HS in Korea. Table S7. Clinical characteristics of patients with HS without peripheral blood spherocytes. Table S8. Patients without RBC membrane-encoding gene mutation. (DOCX 114 kb)
Genes (43): ACHE, ACTB, ADA, ADD2, AK1, ALDOA, ALDOB, ANK1, AQP1, CMPK1, DMTN, ENO1, EPB41, EPB42, G6PD, GAPDH, GPI, GPX1, GSR, GYPA, GYPB, GYPC, HBA1, HBA2, HBB, HK1, LDHB, MPP1, NT5C3A, PFKM, PGD, PGK1, PIGA, PKLR, SEC23B, SLC4A1, SPTA1, SPTB, STOM, TMOD1, TPI1, TPM3, UGT1A1

Column: 13023_2019_1070_MOESM1_ESM.docx-2-Gene; 13023_2019_1070_MOESM1_ESM.docx-3-Gene
Genes (6): ANK1, EPB41, EPB42, SLC4A1, SPTA1, SPTB
